Paper: PMC12498099 (part 4 of 4)
Source: Rummagene, which extracts columns of genes from supplementary tables. Genes are given as human symbols even where the study used another organism, and not in the table's order.

Column: cd-24-0684_supplementary_table_2_suppst2.xlsx-Liver_AT_blue-names
Genes (498): ACOT9 ACTB ACTG1 ACTG2 ACTL6A ACTN1 ACTR3 ADORA2B ADRM1 AHSA1 AK6 AKAP12 AMD1 ANLN ANP32B ANP32E ANXA2 AP2S1 ARF1 ARHGAP29 ARHGDIA ARHGDIB ARL6IP1 ARPC1A ARPC2 ARPC5 ARPC5L ASPM ATP5F1A ATP5F1B ATP5MC3 ATP5PB ATP6V0B AURKA AURKAIP1 AURKB AXL BANF1 BCL2L12 BIRC5 BOLA3 BRIX1 BUB1 BUB3 BZW1 C12orf75 C1QBP CACYBP CALM1 CALM2 CALM3 CAP1 CAPG CAPZA1 CAV1 CAVIN1 CAVIN3 CBX1 CBX3 CCDC34 CCN1 CCN2 CCNA1 CCNA2 CCNB1 CCNB2 CCND1 CCT2 CCT3 CCT4 CCT5 CCT6A CCT7 CCT8 CD59 CD82 CDC123 CDC20 CDC25B CDCA3 CDCA4 CDCA8 CDK1 CDKN2D CDKN3 CENPA CENPE CENPF CENPK CENPN CENPW CENPX CEP20 CEP55 CFL1 CHCHD2 CHORDC1 CIB1 CKAP2 CKS1B CKS2 CLIC1 CLTA CMTM6 CNIH4 COPS8 COX7A2 COX8A CSE1L CTNNAL1 CYC1 CYCS CYRIB DAZAP1 DBI DCAF13 DCK DCTN3 DCUN1D5 DDX21 DDX39A DEK DEPDC1 DIAPH3 DKC1 DKK1 DLGAP5 DNAJA1 DNAJB6 DPM1 DR1 DRAP1 DTYMK DYNC2I2 DYNLL1 EBNA1BP2 ECI2 ECT2 EEF1AKMT2 EEF1B2 EIF1AX EIF2S1 EIF2S2 EIF4A1 EIF4A3 EIF4E EIF4G2 EIF5 EIF5A ELAVL1 ELOC EMC6 ENO1 ERH ESAM EXOSC3 EXOSC8 EZR FABP5 FOSL1 FOXM1 G3BP1 GDI2 GGH GLRX3 GNAI3 GPN3 GPSM2 GRPEL1 GSPT1 GTF2A2 GTF3C6 GTPBP4 GTSE1 H2AX H2AZ1 H2AZ2 H3-3B HDAC2 HIGD1A HINT1 HJURP HMGA1 HMGB1 HMGB2 HMGB3 HMGN1 HMGN2 HNRNPA0 HNRNPA1 HNRNPA2B1 HNRNPA3 HNRNPAB HNRNPC HNRNPD HNRNPDL HNRNPF HNRNPH3 HNRNPK HNRNPM HNRNPR HSP90AA1 HSP90AB1 HSPA8 HSPD1 HSPE1 HSPH1 IKBIP ILF2 ILK ITGAE ITGB1 ITGB1BP1 JPT1 KIF14 KIF20A KIF20B KIF22 KIF23 KIF2C KIF5B KIFC1 KNSTRN KPNA2 LAPTM5 LBR LDHA LDHB LGALS1 LMNA LRRC59 LRRFIP2 LSM3 LSM4 LSM5 LTAP1 LYAR MAD2L1 MAGOH MAPRE1 MDH1 MDH2 MED10 MED30 MKI67 MLF2 MMADHC MORF4L2 MT2A MTCH2 MTDH MYEOV MYL12B MZT1 NAA20 NCAPG NDC80 NDUFAB1 NECTIN2 NEK2 NIP7 NME1 NOL7 NOP16 NPM1 NUCB2 NUCKS1 NUCLEOLIN NUDC NUDCD2 NUDT15 NUF2 NUP37 NUSAP1 OAZ2 ODC1 PA2G4 PARK7 PARPBP PBK PCLAF PCMT1 PCNP PDCD5 PDIA6 PFDN2 PFDN4 PFN1 PGAM1 PHB1 PHF19 PHLDA2 PIMREG PLAUR PLEKHB2 PLIN3 PLK1 PLP2 PNO1 POC1A POMP PPIA PPIF PPIH PPM1G PPP1CA PPP1CC PPP2CA PRC1 PRDX1 PRDX3 PRELID1 PRELID3B PRR11 PRR13 PSMA1 PSMA2 PSMA3 PSMA4 PSMA5 PSMA7 PSMB1 PSMB2 PSMB5 PSMB6 PSMB7 PSMC1 PSMC3 PSMC5 PSMC6 PSMD11 PSMD12 PSMD14 PSMD2 PSMD6 PSMD7 PSMD8 PSRC1 PTGES3 PTMA PTMS PTTG1 PUF60 PYURF RAB5C RAB5IF RAC1 RAC2 RACGAP1 RAD21 RAE1 RAN RANBP1 RAP1B RBBP7 RBM3 RBM42 RBM8A RBMX RHEB RHOA RHOC RNF26 RNPS1 RPA3 RPIA RPN2 RRM2 RSL1D1 RTN4 RUVBL1 RUVBL2 S100A16 SACK1D SAE1 SDCBP SELENOS SELENOT SEPTIN7 SERBP1 SERPINE1 SET SFPQ SFT2D1 SGO1 SGO2 SKA2 SLC25A3 SLC25A5 SLC3A2 SLC52A2 SLIRP SMAGP SMC2 SMC4 SMIM15 SMS SMTN SNAPC1 SNRPA SNRPA1 SNRPB SNRPC SNRPD1 SNRPE SNRPF SNRPG SNX3 SPC25 SRP9 SRSF2 SRSF3 SRSF7 SRSF9 SSNA1 SSR2 SSR3 SSRP1 STIP1 STMN1 STOML2 STRAP SUMO3 SURF4 SYNCRIP SYPL1 TACC3 TAF9 TAGLN2 TALDO1 TCP1 TEX30 TIMM10 TK1 TM4SF1 TMCO1 TMED2 TMEM106C TMEM14B TMPO TMX1 TMX2 TNFRSF12A TOMM22 TOMM34 TOMM40 TOP2A TPD52L2 TPI1 TPM3 TPM4 TPRKB TPX2 TROAP TUBA1B TUBA1C TUBB TUBB2A TUBB4B TUBB6 TUBG1 TXN TXNDC12 TXNDC9 TXNL1 TYMS UAP1 UBB UBE2A UBE2C UBE2D2 UBE2D3 UBE2N UBE2S UBE2T UBE2V2 UQCRFS1 VASP VBP1 VCP VDAC1 VDAC2 VDAC3 VIM VPS26A VPS29 WDR1 WDR77 XRCC6 YBX1 YWHAB YWHAE YWHAH YWHAQ YWHAZ ZC3H15 ZNF706 ZWINT

Column: cd-24-0684_supplementary_table_2_suppst2.xlsx-Liver_AT_orange-names
Genes (331): ADAM8 ADAMTS1 ADM AHSA1 AIMP1 AK4 ALDOA ANAPC16 ANGPTL4 ANKRD37 ANXA1 ANXA5 ARF4 ARLN ARPP19 ARRDC3 ATF4 ATP1B1 ATP5MC2 ATP6V0E1 ATP6V1C1 ATP6V1E1 ATP6V1G1 AVPI1 BACH1 BHLHE40 BLVRB BNIP3 BNIP3L BSG BTF3 BTG1 BZW1 C12orf57 C1D CA9 CACYBP CALB2 CAMLG CANX CCDC107 CCDC59 CCDC85B CCL26 CCN2 CCNB1IP1 CCNI CCT4 CCT8 CD164 CD44 CDCP1 CDKN1C CDKN2C CHIC2 CHMP2B CHMP5 CHORDC1 CIAO2B CIRBP CITED2 CKLF CKS2 CLDN4 CLEC2B CLK1 CLTA CNBP CNIH1 COMMD6 COPS2 COX4I1 COX7A2L COX7C COXFA4L3 CSTB CTSD CUTA CXCR4 DAD1 DAZAP2 DDIT3 DDIT4 DEDD2 DEPP1 DHRS7 DKK1 DNAJA1 DNAJB1 DNAJB4 DNAJB6 DNAJB9 DRAM2 EEF1A1 EEF1B2 EEF1D EEF2 EGLN3 EIF1 EIF1B EIF2A EIF2S2 EIF3D EIF3E EIF3F EIF3H EIF3L EIF3M EIF4A2 EIF4EBP1 ENO1 ENO2 ERO1A ERRFI1 ESD ETHE1 FAM13A FAM162A FAM3C FAU FBXO32 FGFR1OP2 FILIP1L FKBP4 FTH1 FTL GAPDH GBE1 GID8 GOLT1B GPX4 H1-2 H1-4 H2AC6 HCFC1R1 HERPUD1 HILPDA HK2 HMGA1 HNRNPC HPCAL1 HSBP1L1 HSP90AA1 HSP90AB1 HSPA1B HSPA5 HSPA6 HSPB1 HSPD1 HSPH1 IFITM3 IGBP1 IGFBP3 INSIG2 JMJD6 KDM3A KLF3 KLF4 KRT10 LAMP2 LAMTOR3 LAMTOR5 LAPTM4A LDHA LGALS3 LIMCH1 LOX LTA4H LY96 MAD1L1 MAP1LC3B MAP3K7CL MED10 METTL26 MIF MKRN1 MORF4L1 MT1E MT1X MT2A MTHFD2 NACA NAMPT NAP1L1 NCBP2AS2 NDRG1 NEU1 NINJ1 NMD3 NOB1 NOL7 NOP53 NPC2 NPM1 OAZ1 OPTN OSER1 P4HA1 P4HA2 PABPC1 PAEP PAPOLA PCGF1 PDK1 PERP PFDN2 PFDN4 PFDN5 PFKFB3 PGK1 PGRMC2 PIM1 PKM PLAAT3 PLAC8 PLIN2 PLOD2 PLP2 PMAIP1 PNRC1 POLR1D POLR2C PPP1R15A PSAP PTGES3 PTP4A1 PTPRK PTPRR RAB14 RABGGTB RACK1 RALA RAMAC RGCC RHBDD2 RIOK3 RND3 RNF181 RNMT RPF2 RPLP0 RPLP1 RPLP2 RPSA RSBN1 RSL1D1 RSL24D1 RTRAF RWDD1 S100A10 S100A6 SAT2 SBDS SDCBP SEC61B SEC61G SELENOM SELENOS SERINC1 SERP1 SERPINE2 SERPINH1 SF3B5 SF3B6 SINHCAF SKP1 SLC25A37 SLC25A6 SLC2A1 SLC2A3 SLC38A2 SLC3A2 SLC5A3 SMIM26 SMS SNAPC1 SNRPB2 SNRPD2 SNU13 SNX3 SPAG4 SQSTM1 SSR4 ST13 STX3 SYF2 SYPL1 TAF1D TAF7 TATDN1 TCEA1 TCEAL9 TENT5A TERF2IP TIMP1 TKT TMED2 TMEM45A TMEM59 TMEM68 TMSB4X TOMM20 TOMM7 TPBG TPD52 TPI1 TPT1 TRAM1 TRIML2 UBA52 UBB UBC UBE2D1 UBE2D3 UBR4 UBXN1 UPP1 UQCRB VAPA VDAC1 VDAC2 VIM VSIR WBP2 WDR54 WDR83OS XBP1 ZFAND1 ZFAND2A ZNF581 ZNF622

Column: cd-24-0684_supplementary_table_2_suppst2.xlsx-Liver_AT_amber-names
Genes (214): ABHD5 ABL2 ABR ACTN4 ACTR2 ADAMTS6 AGAP3 AGRN AHNAK AKT1 ANKRD11 ANKRD28 ANKRD36C APLP2 ARFGAP1 ARGLU1 ARHGAP11B ARID1B ATF4 ATM ATN1 ATP2A2 ATXN2 CCDC14 CCNL1 CD81 CDCA7 CELF1 CENPB CHD3 CHD4 CLSTN1 CLUH COL13A1 COL18A1 COL6A1 COL6A2 COPA CRIM1 CSK CSNK1E CTBP1 DCBLD2 DDX6 DST DUS1L DUSP6 DVL1 DYNC1H1 ECE1 EFHC1 EFNB2 EPHA2 ETS1 FASN FLNA FLNB FMNL1 FN1 FOSB FRMD4A FUS FZD8 GATAD2A GLS GNAS HELLS HIPK2 HMOX1 HNRNPH1 HPS4 HYOU1 IER5 IER5L IGF2BP2 IGF2R ITGA10 ITGA3 ITGB1 ITGB4 JUND KANSL1 KHSRP KIF1C KPNB1 LAMA5 LAMB2 LAMC1 LASP1 LENG8 LPIN1 LRFN4 LTBP3 LTBP4 LUC7L3 MACF1 MAGI1 MAP2K2 MAP4 MAP4K4 MBNL1 MCL1 MDM4 MMP14 MPRIP MRC2 MTA1 MYH9 MYO19 MYO9B N4BP2L2 NACC1 NES NHLRC3 NIBAN2 NKTR NPAS2 NPTN NRP1 NSD2 NUMA1 NUP107 NUP188 ODF2L P3H3 PABPN1 PACS1 PCNX4 PCSK7 PHC2 PIEZO1 PIF1 PKN1 PLCB3 PLEC PLXNA1 PLXND1 PNISR PNN POGZ PPP1R14B PPP1R9B PRH1 PRPF38B PRPF8 PRRC2A PRRC2B PTBP1 PTPN14 PXN PYGB RANBP17 RBM26 RBM39 RICTOR RNF213 RSRP1 SAMD1 SAMD4B SAT1 SBF2 SCAF1 SCD SCRIB SEMA7A SF1 SFPQ SFXN5 SGSM2 SIPA1L3 SLC20A1 SLC25A37 SLC38A2 SLC7A1 SNRNP200 SON SORBS2 SOX9 SRSF1 SSBP3 STAT3 STK11 STK4 STRN4 STX16 SUGP2 SYMPK SYNJ2 TAF1D TEAD1 TIE1 TIMP2 TMEM132A TMEM158 TOP2A TPM2 TRIM28 TRIM33 TRIO TTC14 TTYH3 UNC13D UPF2 USP22 VCL VMP1 WDR6 WWC3 XPO6 ZBTB4 ZDHHC5 ZMYM2 ZMYM3 ZMYND8

Column: cd-24-0684_supplementary_table_2_suppst2.xlsx-Lung_AT_amber-names
Genes (37): ACTN4 AGRN ANKRD28 CCDC80 COL6A1 COL6A2 DUSP6 ETS1 FOSB FRMD4A FUS GNAS HNRNPH1 IER5L IGF2BP2 JUND LENG8 LUC7L3 MMP14 N4BP2L2 NIBAN2 NKTR NUMA1 PABPN1 PLCG2 PLEC PNISR RBM39 SAT1 SLC25A37 SOX9 SYMPK TAF1D TMEM158 TUBA1C USP22 VMP1

Column: cd-24-0684_supplementary_table_2_suppst2.xlsx-Lung_AT_blue-names
Genes (496): ACADVL ACOT7 ACTB ACTG1 ACTL6A ACTR3 ADORA2B ADRM1 AK6 AKR1B1 AKR7A2 ANLN ANP32B ANP32E ANXA1 ANXA2 AP1S2 AP2M1 ARF1 ARHGDIA ARHGDIB ARL6IP1 ARPC1A ARPC1B ARPC2 ARPC5 ARPC5L ASPM ATP1B3 ATP5F1A ATP5F1B ATP5MC3 ATP5PB ATP6V0B AUP1 AURKA AURKAIP1 AURKB AXL BCAP29 BCL2L1 BCL2L12 BIRC5 BRIX1 BRK1 BTF3 BTG3 BUB3 BZW1 C11orf58 C12orf75 C1D C1QBP CACYBP CALM1 CALM2 CALM3 CALU CAP1 CAPG CAPN2 CAV1 CAVIN3 CCDC34 CCNA2 CCNB1 CCNB2 CCT2 CCT4 CCT5 CCT6A CCT7 CCT8 CD59 CD68 CD82 CD9 CD99 CDC123 CDC20 CDCA3 CDCA4 CDCA8 CDK1 CDK4 CDKN2D CDKN3 CENPA CENPE CENPF CENPK CENPN CENPU CENPW CENPX CEP55 CFL1 CHCHD2 CHCHD3 CHMP5 CIB1 CKAP2 CKLF CKS1B CKS2 CLIC1 CLTA CLTB CMC2 CNBP CNIH4 CNN3 COPS3 COPS6 COPS8 COTL1 COX7A2 COX7A2L COX8A COXFA4 CTNNAL1 CYB5R3 CYC1 CYCS DAP DBI DCK DCTN3 DDX39A DEK DEPDC1 DKK1 DLGAP5 DNAJA1 DNAJC9 DNTTIP1 DPM1 DSTN DTYMK DUT DYNC2I2 DYNLL1 EBNA1BP2 ECI2 EEF1B2 EEF1E1 EIF1 EIF2S1 EIF2S2 EIF3D EIF3F EIF3L EIF4A1 EIF4A3 EIF4E EIF4G2 EIF6 ELOC EMC6 ENO1 ERH ESAM EXOSC8 EZR FBXW5 FEN1 FIBP FLOT1 FOSL1 FOXM1 FXYD5 GAPDH GDI2 GET3 GGH GHITM GLO1 GLRX3 GNA15 GNAI3 GNB2 GTF2A2 GTF3A GTSE1 H2AX H2AZ1 H2AZ2 H3-3B H4C3 HCCS HDAC2 HEXB HIGD1A HINT1 HJURP HMGA1 HMGB1 HMGB2 HMGB3 HMGN1 HMGN2 HNRNPA0 HNRNPA1 HNRNPF HNRNPH3 HSD17B11 HSP90AA1 HSPA8 HSPD1 HSPE1 IFT25 IGFBP7 IKBIP ILF2 ILK ITGAE ITGB1BP1 JPT1 KIF20B KIF22 KIF23 KIF2C KIF5B KIFC1 KNSTRN KPNA2 KRT18 LAMTOR1 LAPTM5 LDHA LDHB LGALS1 LMAN2 LMNA LRRC59 LSM3 LSM4 LSM5 LTAP1 LYAR LYPLA1 MACROH2A1 MAD2L1 MAD2L2 MANF MAPRE1 MCUB MDH1 MDH2 MED10 MKI67 MLF2 MMADHC MOB4 MORF4L2 MTCH1 MTCH2 MYDGF MYL6 MZT1 NAA10 NAA20 NACA NDUFB5 NEK2 NFU1 NHP2 NOL7 NPM1 NUCB2 NUDC NUDCD2 NUF2 NUSAP1 NUTF2 OAZ1 OLA1 PA2G4 PARK7 PBK PCLAF PCMT1 PCNP PDAP1 PDIA6 PERP PFN1 PGAM1 PGK1 PHB1 PHB2 PHF19 PHLDA1 PHLDA2 PIH1D1 PIMREG PIN1 PKM PLAUR PLIN3 PLK1 PLP2 POLD2 POLE4 POLR2E POMP PPA1 PPM1G PPP1CA PPP1CC PPP2CA PRC1 PRDX3 PRDX4 PRELID1 PRELID3B PRNP PRR13 PSMA1 PSMA2 PSMA4 PSMA5 PSMA7 PSMB1 PSMB2 PSMB5 PSMB6 PSMB7 PSMC1 PSMC3 PSMC5 PSMD14 PSMD2 PSMD6 PSMD7 PSMD8 PTGES3 PTMA PTTG1 PYURF RAB34 RAB5C RAB5IF RAB7A RAC1 RAC2 RACGAP1 RACK1 RAD23A RAE1 RALY RAN RANBP1 RAP1B RBBP7 RBM3 RBM8A RBMX RER1 RHEB RHOA RHOC RNASEH2B RNF26 RNPS1 RPA3 RPN2 RRM2 RTN4 RUVBL2 S100A16 SACK1D SAE1 SBDS SDCBP SELENOT SEPTIN7 SERBP1 SERPINE1 SFT2D1 SGO1 SGO2 SIVA1 SKA2 SKP1 SLC16A3 SLC25A11 SLC25A5 SLC25A6 SMAGP SMC2 SMC4 SMIM15 SMS SNF8 SNRNP40 SNRPA1 SNRPB SNRPD1 SNRPG SNX3 SNX7 SPC25 SRA1 SRI SRP9 SRSF3 SRSF7 SRSF9 SSR2 SSR3 SSRP1 STIP1 STMN1 STOML2 STRAP SUCLG1 SUMO1 SUMO2 SUMO3 SYPL1 TACC3 TAF9 TAGLN2 TALDO1 TCEA1 TCP1 TEX30 TFDP1 TIMCC TIMM10 TINAGL1 TK1 TM4SF1 TMBIM4 TMED2 TMED9 TMEM106C TMEM14A TMEM14B TMEM230 TMEM59 TMPO TMX1 TMX2 TNFRSF12A TOMM34 TOMM40 TOP2A TPI1 TPM3 TPM4 TPRKB TPX2 TROAP TSPAN4 TUBA1B TUBA1C TUBB TUBB2A TUBB4B TUBB6 TUBG1 TXN TXNDC9 TXNL1 TYMS UBB UBE2A UBE2C UBE2D2 UBE2D3 UBE2E3 UBE2S UBE2T UBE2V2 UCHL3 UGP2 UQCRFS1 USP1 VAMP8 VBP1 VDAC1 VDAC2 VDAC3 VIM VPS29 WDR1 WDR54 XRCC5 YBX1 YWHAB YWHAH YWHAQ ZDHHC12 ZWINT

Column: cd-24-0684_supplementary_table_2_suppst2.xlsx-Lung_AT_purple-names
Genes (213): ADM ANGPTL4 ANKRD28 ANTXR1 APOC1 APOE APP ARF4 ARID5A ARL4C ATP6V1G1 B2M B4GALT5 BAZ2B BMP4 BNIP3L BSG BST2 C1R CARD19 CAT CCNL1 CDH11 CDH5 CEBPD CFH CHPF CHST15 CIRBP CLK1 COL18A1 COL1A1 COL6A2 COMMD6 COX5B CPE CST3 CTHRC1 CTNNB1 CXCL1 CXCL2 CXCL8 CYP27A1 DDAH2 DDIT4 DDX5 DENND2B DPP7 DST EEF1A1 EFEMP2 EGR1 EID1 ERRFI1 ETV1 FAM162A FBXL4 FBXO32 FCGRT FKBP7 FN1 FOS FOSB FOXP1 FTH1 FTL GADD45B GGT5 GPX4 GRN GSN H2AC6 H3-3A H6PD HAS2 HES1 HLA-A HLA-B HLA-C HLA-E HSPA5 ICAM1 ID3 IER2 IER3 IFI16 IFI27 IFITM1 IFITM2 IFITM3 IL32 INTS6 IRF1 ITGA1 ITGA10 ITM2B JUN JUNB JUP KLF6 KLHL24 KLRC2 LAPTM4A LGALS3 LGALS3BP LGALS9 LOX LPAR6 LTBP3 MAGED2 MARCKS MARCKSL1 MDK MFAP2 MFGE8 MIF MMP7 MT1X MXRA8 MYL12A N4BP2L2 NARF NDRG1 NFKBIA NFKBIZ NNMT NOP53 NPC2 NR2F1 NREP ODF2L P4HA1 PCMTD1 PDGFRB PFDN5 PGM2L1 PKIG PLAAT3 PLAAT4 PLOD2 PMAIP1 PMEPA1 PNISR PNRC1 PODXL PRDX2 PSAP PTMA PTPRG RAB11B RABAC1 RACK1 RBM39 RGCC RHOB RHOBTB3 RSRP1 SAT1 SCP2 SEC62 SELENOM SERINC1 SERPINF1 SLC25A37 SLC2A3 SLIT2 SOCS3 SOX4 SPAG4 SPINT2 SPRY1 SQSTM1 SRP14 SSR4 STAT2 STAT3 SVIL TFF3 TFPI TGFBI TGM2 TIMP1 TIMP2 TMEM123 TMEM59 TMSB10 TNFRSF11B TNFSF10 TNRC6B TPP1 TPT1 TRIB2 TSC22D1 TSC22D3 TTC3 TUBA1A TXNIP UBC UGCG VAMP2 VEZT VGLL4 VMP1 WSB1 YPEL3 ZBTB20 ZFAND5 ZFP36 ZFP36L1 ZMYM2 ZNF292 ZNF33A ZSCAN18

Column: cd-24-0684_supplementary_table_2_suppst2.xlsx-Lung_AT_yellow-names
Genes (354): ACTB ADISSP AK2 ANAPC11 ANP32B ANP32E ANXA2 AP1M2 AP2S1 ARHGDIB ARL2 ARPC3 ATOX1 ATP5F1D ATP5F1E ATP5MC1 ATP5MC2 ATP5MC3 ATP5ME ATP5MF ATP5MG ATP5MJ ATP5MK ATP5PD ATP5PF ATP5PO ATP6V0B ATP6V0E1 AURKAIP1 AXL BANF1 BEX3 BIRC5 BOLA3 C12orf75 C19orf33 C1QBP CACYBP CALM3 CAPG CAVIN3 CCDC124 CCNB1 CCT4 CCT5 CCT7 CCT8 CD63 CDC20 CDKN3 CENPW CENPX CFL1 CHCHD10 CHCHD2 CISD1 CKS1B CNIH4 COMMD6 COPS6 COPS9 COX17 COX4I1 COX5A COX5B COX6A1 COX6B1 COX6C COX7A2 COX7B COX7C COX8A COXFA4 CSTB CTNNAL1 CUTA CYBA CYC1 CYCS DBI DDT DDX39A DRAP1 DTYMK DUT EBNA1BP2 EBPL EEF1B2 EEF1D EIF3E EIF3F EIF3H EIF3I EIF3K EIF4EBP1 EIF5A ELOB ELOC EMP3 ERH ERP29 ESAM FABP5 FAU FBL FKBP1A FTL FXYD5 GADD45GIP1 GCSH GGH GLO1 GMFG GNG11 GNG5 GPX4 GSTO1 GSTP1 GTF2A2 GTF2H5 GTF3C6 GUK1 H2AZ1 H2AZ2 HIGD1A HINT1 HMGA1 HMGB1 HMGB2 HMGN1 HMGN2 HNRNPA1 HNRNPA2B1 HNRNPC HPRT1 HSBP1 HSP90AA1 HSP90AB1 HSPB1 HSPD1 HSPE1 IFT25 ILF2 ITGAE ITGB1BP1 JPT1 KDELR2 KISS1 KRABD1 LGALS1 LSM3 LSM4 LSM5 LSM7 MAD2L1 MAGOH MDH2 MGST1 MICOS10 MICOS13 MIF MT1E MT2A MTLN MYDGF MYL12A MYL12B MZT1 MZT2A MZT2B NAA20 NAA38 NDUFA1 NDUFA11 NDUFA13 NDUFA2 NDUFA3 NDUFA6 NDUFAB1 NDUFAF2 NDUFAF3 NDUFAF8 NDUFB1 NDUFB11 NDUFB2 NDUFB3 NDUFB4 NDUFB6 NDUFB8 NDUFC1 NDUFC2 NDUFS5 NDUFS6 NEDD8 NENF NHP2 NME1 NOP10 NPM1 NPM3 NUCB2 NUDC NUTF2 OST4 OSTC PAEP PARK7 PCBD1 PCLAF PDAP1 PDCD5 PEBP1 PFDN2 PFDN4 PFDN5 PFN1 PHB1 PHF19 PHLDA2 PLP2 POLE4 POLR2F POLR2K POLR2L POMP PPDPF PPIA PPIB PPIH PRDX1 PRDX3 PRDX4 PRDX5 PRELID1 PSMA1 PSMA2 PSMA3 PSMA4 PSMA7 PSMB2 PSMB3 PSMC3 PSMD2 PSME2 PTGES3 PTTG1 RAN RANBP1 RBM8A RBX1 REEP5 RGS10 RNASEH2C RNF181 ROMO1 RPA3 RPIA RPLP0 RPLP1 RPLP2 RPSA RUVBL2 S100A10 S100A11 S100A13 S100A6 SDHD SEC11A SEC61G SELENOF SELENOH SELENOK SELENOW SEM1 SERF2 SF3B6 SFT2D1 SH3BGRL3 SIVA1 SKA2 SLC25A3 SLC25A5 SLIRP SMS SNRNP25 SNRPA1 SNRPB SNRPB2 SNRPC SNRPD1 SNRPD2 SNRPD3 SNRPE SNRPF SNRPG SNU13 SOD1 SPCS1 SRP14 SSBP1 SSR3 STMN1 STMP1 SUB1 SUMO1 SUMO3 SVIP TAGLN TALDO1 TBCA THOC7 TIMM13 TK1 TMA7 TMED2 TMEM106C TMEM147 TMEM14B TMEM14C TMEM256 TMEM258 TMSB10 TMSB4X TOMM22 TOMM5 TOMM7 TPM3 TPM4 TRMT112 TSPO TUBA1B TUBB TUBB6 TXN TXNDC17 TYMS UBA52 UBB UBE2N UBL5 UCHL3 UQCR10 UQCR11 UQCRB UQCRH UQCRQ VAMP8 VBP1 VDAC1 VKORC1 VPS29 WDR83OS XRCC6 YBX1

Column: cd-24-0684_supplementary_table_2_suppst2.xlsx-Lung_AT_green-names
Genes (494): ACADVL ACOT7 ACOX2 ACTB ACTG1 ACTR10 AKR1A1 AKR1B1 AKR1C3 AKR7A2 ANAPC16 ANGPTL4 ANXA1 ANXA11 ANXA2 ANXA4 ANXA5 ANXA6 AOPEP AP1S1 AP1S2 AP2M1 AP3S1 APEX1 ARF4 ARL6IP5 ARLN ARPC1B ARPC2 ARPC5 ATF3 ATP1A1 ATP5F1A ATP5F1B ATP5F1C ATP5MC2 ATP5PB ATP5PO ATP6AP2 ATP6V0E1 ATP6V1G1 B2M B4GALT5 BBX BCL2L1 BECN1 BEX3 BID BMP4 BNIP3 BRK1 BSG BTF3 BTG1 BZW1 C11orf58 C12orf57 C14orf119 C5orf15 CACNA2D4 CALM2 CAMLG CAP1 CAPG CAPN2 CAPZA2 CAPZB CARD19 CAST CAT CAV1 CCND3 CCNDBP1 CCNI CCPG1 CD151 CD55 CD58 CD63 CD9 CD99 CEBPD CFP CHMP5 CHPF CIAO2B CIRBP CKB CLIC1 CLIC4 CMTM3 CMTM7 CMTM8 CNBP CNN3 COA3 COMMD6 COPE COPS8 COPZ1 COTL1 COX14 COX5B COX7A2 COX7A2L COX7C COXFA4 CPE CRIP2 CSDE1 CST1 CST2 CST3 CST4 CTHRC1 CTNNA1 CTNNB1 CTSA CTSB CTSD CTSL CXCL2 CXCL8 CYB5R3 CYBA CYP27A1 DAD1 DAZAP2 DCTN2 DCTN3 DDAH2 DDIT4 DDX5 DGUOK DNAJA1 DNPEP DNTTIP1 DSTN DUSP1 DUSP4 ECH1 ECHS1 EEF1A1 EEF1B2 EEF2 EID1 EIF1 EIF3D EIF3E EIF3F EIF3G EIF3H EIF3L EIF4A1 EIF4A2 EIF4G2 EIF6 EMP1 ENO1 ERGIC2 ERGIC3 ERRFI1 ESD ETFB ETV1 FAM3C FBXW5 FCGRT FIBP FKBP1A FKBP8 FLOT1 FN1 FOS FOXP1 FTH1 FTL G6PD GABARAPL2 GADD45B GAPDH GBP2 GDI2 GET3 GGT5 GHITM GLRX GPRC5C GPX4 GRHPR GRN GSN GSTK1 GTF3A GUK1 H3-3B HDAC2 HERPUD1 HES1 HEXB HIGD1A HIGD2A HINT1 HLA-A HLA-B HLA-C HLA-E HM13 HMGA1 HNRNPA0 HNRNPF HPCAL1 HSD17B11 HSPA5 HSPA8 IFI27 IFI35 IFITM2 IFITM3 IFNGR2 IGFBP6 IGFBP7 IK ILK IRF1 ISCU ITFG1 ITGA1 ITGA10 ITGB4 ITM2B ITM2C JUNB KLF4 KLRC2 KRT18 KRT7 KRT8 LAMTOR5 LAPTM4A LDHA LDHB LGALS3 LGALS3BP LMAN2 LMNA LRP10 LXN LY6E LYPLA1 MAGED2 MAP1LC3B MARCKSL1 MDH1 MDK MFAP2 MGST3 MIMS2 MLF2 MLPH MMADHC MORF4L1 MORF4L2 MPG MT1X MTCH1 MTIF3 MVP MYC MYDGF MYL12A MYL6 MYL9 NACA NARF NBDY NBL1 NDFIP1 NDUFA10 NDUFA5 NDUFA8 NDUFA9 NDUFB5 NDUFB7 NDUFB9 NDUFS2 NDUFS4 NDUFS7 NET1 NFE2L2 NFKBIA NHERF1 NNMT NOP53 NPC2 NPM1 OAZ1 OCIAD2 OS9 OSTC PAIP1 PAIP2 PCBP2 PCNP PDCD6 PDHB PDLIM1 PDLIM4 PERP PFDN5 PFN2 PGAM1 PGK1 PGM1 PHLDA1 PHPT1 PIGT PIN1 PKIG PKM PLAT PLIN3 PLK2 PMAIP1 PMP22 PNKD PNRC1 POLR2E PON2 PPA1 PPA2 PPIC PPP1CA PRDX2 PRDX4 PRDX5 PRDX6 PRELID1 PRKRA PRR13 PRSS23 PSAP PSMA7 PSMB1 PSMB5 PSMB6 PSMB7 PSMD8 PSME1 PSME2 PTGES PTTG1IP PYURF RAB11B RAB18 RAB1A RAB2A RAB34 RAB5C RAB7A RACK1 RAMP1 RAP1B RBM3 RGCC RHOB RHOBTB3 RHOC RNF11 RNF114 RNF7 RNH1 RPAIN RPH3AL RPN2 RTF2 RTRAF SARAF SCP2 SDCBP SDHC SEC61G SELENBP1 SELENOF SELENOM SELENOT SERINC3 SERPINB1 SERPINB6 SERPINE1 SERPINE2 SERPINF1 SH3BGRL SHISA2 SKP1 SLC16A3 SLC25A6 SLCO4A1 SMARCB1 SNF8 SNX17 SNX2 SNX3 SOCS3 SOD3 SOX4 SPAG16 SPANXB1 SQSTM1 SRGN SRI SRP14 SRP9 SSR2 ST13 STK17A STOML2 STRAP STX10 SUCLG1 SUMO1 SUMO2 SUPT4H1 SVIL TALDO1 TAPBP TAX1BP1 TAX1BP3 TBCB TCEA2 TFG TFPI TGIF1 TGM2 TIMP1 TIMP3 TKT TM2D1 TM4SF1 TM9SF2 TMBIM4 TMED10 TMED2 TMED9 TMEM179B TMEM219 TMEM230 TMEM59 TMEM9B TMSB4X TMX1 TNFRSF1A TNFRSF21 TNIP1 TPI1 TPM1 TRADD TRAM1 TRAPPC1 TSC22D1 TSC22D3 TSG101 TSPO TTC3 TUBA1A TXNDC9 UBB UBC UBE2D1 UBE2D2 UBE2D3 UBE2E3 UBE2L6 UFC1 UGP2 UQCRC1 UQCRC2 UROD VAPA VDAC1 VDAC2 WDR54 WDR83OS WSB1 XBP1 XRCC5 YBX1 YIPF3 YPEL5 YWHAQ ZFAND5 ZFAND6 ZFP36 ZFP36L1
